Source: Rummagene, which extracts columns of genes from supplementary tables. Genes are given as human symbols even where the study used another organism, and not in the table's order.

Genes (10): GAPDH, HSPA5, HDAC4, NCOR1, ATF6, PRF1, AGGF1, CASP12, STN1, CMIP
Column: pone.0075342.s009.docx-0-Symbol
Caption: compared to lean subjects (C). The gene names and primer sequences are shown in **Table S6**  List of primers used for qRT-PCR. (DOCX)  Click here for additional data file

Genes (42): CDY1B, EMX2, TELO2, TMEM121B, S100A7, HDAC4, PRF1, NGEF, PNMA1, HSPA5, PIAS3, PACRG, LRRC1, MLLT1, NCOA1, GP1BB, TNFAIP3, COX19, NEK7, JAK2, SCD5, F13A1, CCDC73, CMIP, GPR142, ANGPTL2, LARP6, YWHAB, RBM20, CARD11, GSTP1, CBR3, GIGYF1, FGB, ANKLE2, ITGA2B, NIBAN2, PPM1D, MYH9, PDCD11, MTHFD1, TCP11
Column: pone.0075342.nxml--Symbol
Caption: which, 17 proteins were increased by exercise and 21 proteins were decreased by exercise (**Table 4**)  List of differentially expressed proteins identified from PBMCs collected from obese subjects at baseline and after 3 months of physical exerciseUBAP2RAB40CWFS1UBE2MNFXL1CNTD1GSSCENPFCOTL1MNS1PGK1GLT25D2HDAC4SMU1STX3C10ORF122RAD21L1NCOR1DNAJC27TSP1ARL4DITGA5DGKQTPCN1TET2ACOT7SGK223CARD11XIRP2KRT39COL6A6QSOX1SARM1TLN1FZD8AGAP2CYP7A1

Genes (35): STX3, ARL4D, FZD8, CYP7A1, DNAJC27, KRT39, QSOX1, UBE2M, SARM1, ACOT7, TPCN1, UBAP2, PGK1, XIRP2, RAD21L1, NFXL1, RAB40C, DGKQ, MNS1, COTL1, SMU1, CNTD1, TLN1, ITGA5, GSS, WFS1, NCOR1, COLGALT2, COL6A6, CARD11, TET2, AGAP2, PRAG1, CENPF, HDAC4
Column: pone.0075342.nxml--Unnamed_2

Paper: PMC3782461
